Paper: PMC8048316
Gene lists read by software from the paper's tables and supplementary files (Rummagene). Names were converted to human gene symbols, whatever the organism studied; row order is not kept.

Column: 12967_2021_2816_MOESM2_ESM.xlsx-Additional_file_2-Unnamed_1
Caption: of functional proteins, varying from receptors, enzymes, ion channels, and signal transducers (Additional file **2**)  Additional file 2: Functional roles of the genes associated with the PGx–CNS panel. The PGx–CNS panel includes 13 genes that were selected for their valuable PGx association with the targeted drugs. The table summarizes the functional roles of their encoded proteins, ranging from metabolization to cell signalling and actionable mechanisms [63–90]
Genes (12): CYP2C19, CYP2C9, CYP2D6, DRD2, DRD3, EPHX1, FKBP5, GRIK1, HTR2C, MC4R, SCN1A, UGT2B7
